Paper: PMC11631763
Gene lists read by software from the paper's tables and supplementary files (Rummagene). Names were converted to human gene symbols, whatever the organism studied; row order is not kept.

Column: 41588_2024_1975_MOESM4_ESM.xlsx-ST6_GWAS-DCM_lociannot-Unnamed_12
Genes (31): ACTN2, ADAMTS7, BAG3, CAMK2D, CAND2, CCDC136, CEP85L, CRIM1, ERBB4, FHOD3, HSPB7, LMF1, LSM3, MAP3K7CL, MCMBP, METRN, MLF1, MLIP, NEDD4L, NFIA, PPP1R3C, PRKCA, SLC23A1, SMARCB1, SMG6, SPATS2L, STRN, TANC1, TESK2, TKT, TMEM182

Column: 41588_2024_1975_MOESM4_ESM.xlsx-ST6_GWAS-DCM_lociannot-Unnamed_21
Genes (9): ADAMTS7, BAG3, CAND2, DERL3, FHOD3, SMG6, SYNPO2L, TTN, TUBA8

Column: 41588_2024_1975_MOESM4_ESM.xlsx-ST6_GWAS-DCM_lociannot-Unnamed_22; 41588_2024_1975_MOESM4_ESM.xlsx-ST6_GWAS-DCM_lociannot-
Genes (42): ACTBL2, ACTN2, BACH1, BAG3, BBX, CAMK2D, CAND2, CDKN1A, CEP85L, CLCNKA, CRIM1, DERL3, DMRTA2, ERBB4, FAAP20, FLNC, HIC1, HSPB8, KIAA1328, LMF1, LSM3, MCMBP, METRN, MLF1, MLIP, MORF4L1, MTSS1, NEDD4L, PITX2, PLEKHA3, PPP1R3C, PRKCA, SLC23A1, SPATS2L, STRN, SYNPO2L, TANC1, TESK2, TKT, TM2D1, TMEM182, TUBA8

Column: 41588_2024_1975_MOESM4_ESM.xlsx-ST6_GWAS-DCM_lociannot-Unnamed_24
Genes (42): ACTBL2, ACTN2, ADAMTS7, BAG3, BBX, CAMK2D, CCDC136, CCT8, CDKN1A, CEP85L, CIAO3, CLCNKA, DMRTA2, ERBB4, FAAP20, FEZ2, FHOD3, FKBP7, HECTD2, HSPB8, LMF1, LSM3, MLF1, MLIP, MTSS1, MUTYH, NEDD4L, PATJ, PITX2, PRKCA, SLC67A2, SPATA24, SPATS2L, SRR, STRN, SYNPO2L, TANC1, TKT, TPGS2, TSEN2, TUBA8, VPREB3

Column: 41588_2024_1975_MOESM4_ESM.xlsx-ST6_GWAS-DCM_lociannot-Unnamed_25
Genes (41): AGBL4, AKR1A1, ALPK2, ANTKMT, APOH, ARSJ, ASF1A, CCDC54, CCDC60, CD302, CHCHD10, CHRNB4, CRIM1, DPH1, EIF2AK2, ENPEP, FGFBP3, FLNC, GFM1, HSPB7, INPP5F, KIAA1328, LGALS8, MAP3K7CL, MCMBP, MYOZ1, PEX26, RAB44, RAF1, RER1, SOX8, SQLE, STIMATE-MUSTN1, STING1, TINAG, TM2D1, TMEM182, TPGS2, TTN, TYW5, XPC

Column: 41588_2024_1975_MOESM4_ESM.xlsx-ST6_GWAS-DCM_lociannot-Unnamed_26
Genes (37): CAND2, CEP112, CHCHD4, CLCNKB, ELAVL4, ETV7, FHOD3, HEATR1, IL33R, IRF5, KIAA1328, LRRC1, LTN1, LXN, MAIP1, MALT1, MORF4L1, MORN1, NDST2, NFIA, PIGQ, PLN, PPP1R3C, PRDX1, PRKCD, PRKRA, SEC23IP, SGSM2, SLC23A1, SMARCB1, SRRM4, SSTR5, TIAL1, USP18, VIT, WDSUB1, ZNF572

Column: 41588_2024_1975_MOESM4_ESM.xlsx-ST6_GWAS-DCM_lociannot-Unnamed_27
Genes (41): ACTN2, AGBL4, AKR1A1, BACH1, BAG3, BBX, CAMK2D, CPNE5, CRIM1, CTSH, ERBB4, FHOD3, FLNC, HSPB7, HSPB8, IL18R1, LMF1, MAP3K1, MICAL3, MLF1, MLIP, MYOZ1, NEDD4L, PITX2, PLN, PPP1R3C, PRKCA, QPCT, RAF1, SIL1, SKI, SMARCB1, SPATS2L, SQLE, SRR, TANC1, TKT, TM2D1, TTN, UBE2I, WNT7A

Column: 41588_2024_1975_MOESM4_ESM.xlsx-ST6_GWAS-DCM_lociannot-Unnamed_29
Genes (40): ALPK2, APOH, ARSJ, BAZ2B, CAND2, CCDC141, CCDC54, CDKN1A, CEP85L, CHCHD10, CRABP1, ELAVL4, ENPEP, EPHA2, FGFBP3, GAPT, GCLC, KCTD18, KIAA1328, LMF1, MAP3K7CL, MAST2, NDUFB9, OPN1SW, PATJ, PEX10, POFUT4, PRKCD, RARRES1, RGS10, RYR2, SLC6A6, SMG6, SOX8, SRRM4, STRN, TMEM182, TUBA8, UBE2D2, VIT

Column: 41588_2024_1975_MOESM4_ESM.xlsx-ST6_GWAS-DCM_lociannot-Unnamed_31
Genes (36): ATP8B1, CCDC60, CEP112, CHRNB4, DMRTA2, EIF2AK2, FAM184A, FEZ2, HILPDA, KLHL31, LGALS8, MCMBP, MMP11, PEX26, PLAU, PLK2, PRDX1, PRKCZ, PRKRA, RPL32, RSRC1, SERPINF2, SFMBT1, SLC9A2, SOX8, SPEN, STING1, STK38, STUB1, TNKS2, TPGS2, TYW2, TYW5, USP16, WDSUB1, XPC

Column: 41588_2024_1975_MOESM4_ESM.xlsx-ST6_GWAS-DCM_lociannot-Unnamed_35; 41588_2024_1975_MOESM4_ESM.xlsx-ST7_GWAS-DCM_loci_merged_MRI-Unnamed_2; 41588_2024_1975_MOESM4_ESM.xlsx-ST8_GWAS-DCM_novelty_loci_LV_HF-Unnamed_2; 41588_2024_1975_MOESM4_ESM.xlsx-ST15_GWAS-DCM_loci_heterogeneit-Unnamed_2; 41588_2024_1975_MOESM4_ESM.xlsx-ST34_GWAS-DCM_pleiotropy_CVDKP-Unnamed_2; and 2 more
Genes (38): ACTBL2, ACTN2, ADAMTS7, AKR1A1, BACH1, BAG3, BBX, CAMK2D, CAND2, CDKN1A, CRIM1, DMRTA2, ERBB4, FHOD3, FLNC, HSPB7, HSPB8, LMF1, MLF1, MLIP, MTSS1, NEDD4L, PITX2, PLN, PPP1R3C, PRKCA, SKI, SLC23A1, SMARCB1, SPATS2L, SRR, SYNPO2L, TANC1, TKT, TM2D1, TMEM182, TTN, TUBA8

Column: 41588_2024_1975_MOESM4_ESM.xlsx-ST7_GWAS-DCM_loci_merged_MRI-Unnamed_1; 41588_2024_1975_MOESM4_ESM.xlsx-ST8_GWAS-DCM_novelty_loci_LV_HF-Unnamed_1; 41588_2024_1975_MOESM4_ESM.xlsx-ST15_GWAS-DCM_loci_heterogeneit-Unnamed_1; 41588_2024_1975_MOESM4_ESM.xlsx-ST34_GWAS-DCM_pleiotropy_CVDKP-Unnamed_1; 41588_2024_1975_MOESM4_ESM.xlsx-ST35_GWAS-DCM_pleiotropy_UKB-Unnamed_1
Genes (30): ACTN2, ADAMTS7, BAG3, CAMK2D, CAND2, CCDC136, CEP85L, CRIM1, ERBB4, FHOD3, HSPB7, LMF1, LSM3, MAP3K7CL, MCMBP, METRN, MLIP, NEDD4L, NFIA, PPP1R3C, PRKCA, SLC23A1, SMARCB1, SMG6, SPATS2L, STRN, TANC1, TESK2, TKT, TMEM182

Column: 41588_2024_1975_MOESM4_ESM.xlsx-ST10_MTAG-DCM_lociannot-Unnamed_12; 41588_2024_1975_MOESM4_ESM.xlsx-ST11_MTAG-DCM_loci_merged_GWAS-Unnamed_1; 41588_2024_1975_MOESM4_ESM.xlsx-ST12_MTAG-DCM_novelty_loci_LVHF-Unnamed_1; 41588_2024_1975_MOESM4_ESM.xlsx-ST16_MTAG-DCM_loci_heterogeneit-Unnamed_1; 41588_2024_1975_MOESM4_ESM.xlsx-ST36_MTAG-DCM_pleiotropy_CVDKP-Unnamed_1; and 1 more
Genes (62): ACTN2, ADAMTS7, AKR1A1, BACH1, BAG3, BRWD1, CAND2, CCDC136, CCDC141, CDKN1A, CLCNKA, CRIM1, DGKG, DNAJC18, ERBB4, FBXO32, FERMT2, FHOD3, FOXN3, GEM, HLF, HSPA4, HSPB7, LAMB1, LMF1, LSM3, MAP3K7, MAP3K7CL, MAPT, MITF, MLF1, MLIP, NEDD4L, OBSCN, PDLIM5, PGR, PLEKHA3, PRKCA, PROM1, PROX1, PXN, RAB44, RAF1, RPL22, SLC35F1, SMARCB1, SPATS2L, SPON1, SSPN, STAB1, STRN, SYMPK, TANC1, TKT, TMEM182, TRPC4AP, TTC39A, UBE2D3, YWHAE, ZDHHC1, ZNF592, ZNF638

Column: 41588_2024_1975_MOESM4_ESM.xlsx-ST10_MTAG-DCM_lociannot-Unnamed_21
Genes (10): ADAMTS7, BAG3, CAND2, DERL3, FERMT2, FHOD3, OBSCN, PLEKHG4, SYNPO2L, TTN

Column: 41588_2024_1975_MOESM4_ESM.xlsx-ST10_MTAG-DCM_lociannot-Unnamed_22; 41588_2024_1975_MOESM4_ESM.xlsx-ST10_MTAG-DCM_lociannot-Unnamed_23
Genes (78): ACTBL2, ACTN2, ALPK3, BACH1, BAG3, BHLHE41, BRWD1, CAND2, CDH17, CDKN1A, CLCNKA, CLCNKB, CRIM1, CSRP3, DEFB136, DERL3, DGKG, DNAJC18, DTL, DYSF, ERBB4, FAAP20, FBXO32, FHOD3, FLNC, FOXN3, GNPNAT1, GRIP2, GSS, HLF, HSPA4, HSPB8, IGFBP3, KIAA1328, LAMB1, LMF1, LSM3, LYZL1, MAP3K7, MAPT, MITF, MLF1, MLIP, MORF4L1, MTSS1, NEDD4L, PDLIM5, PGR, PITX2, PJVK, PLEKHA3, PLN, PRDX1, PRKCA, PROM1, PROX1, PXN, RAB44, RAF1, RNF207, SFMBT1, SLC6A6, SPATS2L, SPON1, STAB1, STRN, SYMPK, SYNPO2L, TANC1, TKT, TMEM182, TRIM11, TTC39A, TTN, UBE2D3, YIPF5, YWHAE, ZDHHC1

Column: 41588_2024_1975_MOESM4_ESM.xlsx-ST10_MTAG-DCM_lociannot-Unnamed_24
Genes (79): ACTBL2, ACTN2, ADAMTS7, ALPK3, ATP6V0D1, BAG3, CCDC136, CCT8, CDKN1A, CLCNKA, CRIM1, CSRP3, DGKG, DTL, EPS15, ERBB4, ERO1A, FAAP20, FAM167A, FBXO32, FHOD3, FKBP7, FOXN3, GEM, GRIP2, HLF, HMGN1, HSPA4, HSPB7, HSPB8, LAMB1, LMF1, LSM3, MANBA, MAP3K7, MAPT, MCMBP, MITF, MKRN2, MLF1, MLIP, MTSS1, MUTYH, NEDD4L, OBSCN, PDLIM5, PGR, PITX2, PLEKHA3, PRKCA, PROM1, PXN, RAB44, RFT1, RNF207, RWDD2B, SEMA3G, SESTD1, SLC35F1, SLC67A2, SLC6A6, SMYD2, SPATA24, SPATS2L, SPON1, SSPN, STRN, SVIL, SYMPK, SYNPO2L, TANC1, TKT, TPGS2, TRPC4AP, TSEN2, VPREB3, YIPF5, YWHAE, ZNF638

Column: 41588_2024_1975_MOESM4_ESM.xlsx-ST10_MTAG-DCM_lociannot-Unnamed_25
Genes (75): AKR1A1, ALPK2, APOH, ARHGAP42, BAG3, BHLHE41, CCDC141, CCDC174, CCDC60, CD302, CDH17, CDKN1A, CEBPZ, CEP85L, CHCHD10, CHRNB4, COPB1, COX11, CRK, DLD, DNAJC18, DYSF, EFCAB11, ENPEP, FAM131C, FAM91A1, FDFT1, FERMT2, FEZ2, FKBP7, FRMD4B, GCN1, GFM1, GJA10, GRIP2, GSS, HPGDS, HSPB7, ICMT, INTS7, IRF5, ITIH4, KANSL1, KCTD16, KIAA1328, LGALS8, LYZL1, MAP3K7CL, MOCOS, MRGPRX2, MYOZ1, PLEKHA3, PROX1, PSMG1, RAB44, RAF1, RER1, RFT1, RNF187, RSPH6A, SEC23IP, SLC22A5, SOX8, SQLE, TAPT1, TBCCD1, TINAG, TMEM182, TTN, TXNDC12, TYW5, UBE2D3, XPC, ZDHHC1, ZNF592

Column: 41588_2024_1975_MOESM4_ESM.xlsx-ST10_MTAG-DCM_lociannot-Unnamed_26
Genes (72): ACSS2, AFF4, ARL17A, BACH2, BLK, CACNA1D, CAND2, CCT8, CEP112, CHCHD4, CLCNKA, CLCNKB, CPNE5, DNAJB11, E2F8, ETV7, FAM194C, FAR1, FGFBP2, FHOD3, FLNC, FSBP, FTCDNL1, GET1, GNPNAT1, HEATR1, HMHB1, IBA57, IL33R, INPP5F, INPP5K, LAMB4, LPGAT1, LRRC1, LRRC36, LSM3, LTN1, LXN, MALT1, MCEE, MDFIC2, MORF4L1, MORN1, NDST2, NMB, NTAQ1, PJVK, PLN, PRDX1, PRKAB1, PRKRA, PTPN14, RASSF8, RBM45, RPL22, SIX5, SLC39A6, SLC9B1, SMARCAD1, SMARCB1, SRRM4, SSTR5, STAB1, STIMATE, STING1, STXBP4, TSEN2, TTC39A, TTN, VIT, WDSUB1, ZNF572

Column: 41588_2024_1975_MOESM4_ESM.xlsx-ST10_MTAG-DCM_lociannot-Unnamed_27
Genes (70): ACTN2, ALPK3, BACH1, BAG3, CDKN1A, CDKN2C, CHCHD10, COLQ, CRIM1, CRK, CSRP3, DTL, DYSF, EIF2AK2, EPHA2, ERBB4, FBXO32, FERMT2, FHOD3, FLNC, FOXN3, GATA4, GEM, HLF, HSPA4, HSPB8, IGFBP3, KNG1, LAMB1, MAP1LC3A, MAP3K1, MAP3K7, MAPT, MAST2, MITF, MLF1, MLIP, MORF4L1, MTSS1, NEDD4L, OBSCN, PDLIM5, PGR, PITX2, PLN, PPARG, PRKCA, PRKCD, PROM1, PROX1, PXN, RNF207, RRAD, RRAS2, SH3BGR, SIL1, SKI, SLC9A2, SPATS2L, SSPN, SVIL, TANC1, TNNC1, TTN, UBE2D3, UBE2I, VASP, VCL, WNT7A, YIPF5

Column: 41588_2024_1975_MOESM4_ESM.xlsx-ST10_MTAG-DCM_lociannot-Unnamed_29
Genes (72): ACOT7, AHSG, ALPK2, APOH, ARHGAP42, BAZ2B, BHLHE41, BICDL1, BLK, BRWD1, CCDC136, CCDC141, CEP85L, CISD2, CTSH, DMPK, DNAJC18, ENPEP, FAF1, FAR1, FEZ2, FRMD4B, GAPT, GNPNAT1, GRK5, H3-4, HPGDS, HSD11B2, HSPB7, IKZF2, IL18R1, KANSL1, KCTD16, KCTD18, LPGAT1, LYZL1, MAP3K7CL, MDN1, MMD, MMP11, MYO1C, MYOZ1, NASP, NAV2, NCOA6, NDUFB9, NMB, NRCAM, NTAQ1, OSBPL6, PIM1, PRKAB1, PRKCZ, PTPN14, PTPN21, RAF1, RARRES1, RPRD1A, RYR2, SOX8, STRN, TAPT1, TINAG, TKT, TMEM43, TNS3, TPGS2, TWF2, UQCRQ, VIRMA, WNT7A, ZNF638

Column: 41588_2024_1975_MOESM4_ESM.xlsx-ST10_MTAG-DCM_lociannot-Unnamed_31
Genes (69): ADAMTS7, ARHGAP42, BACH2, BAP1, C18orf21, CAND2, CD38, CENPF, CEP112, COPB1, COX11, CPNE5, CTSB, DAPL1, DERL3, DGKG, E2F8, EPS15, FBLIM1, FOSB, GNB1, HILPDA, HMHB1, IGFBP1, KCNAB2, KIAA1328, KLHL31, LGALS8, LMF1, LTN1, MALT1, NENF, NSMCE2, OSBPL6, PAIP2B, PLEKHM1, PLK2, PPP3CB, PRKD3, PRKRA, PROCR, PSMG1, RASSF8, RBM12B, RGS10, RNF187, RPLP0, SACK1A, SH3BP5, SHOX2, SHROOM1, SLC23A1, SLC26A3, SLC35F1, SLC67A2, SLC9A5, SLC9B1, SMARCAD1, SPAG16, SRRM4, STIMATE, STYX, TYW5, VIT, XPC, YWHAE, ZC3H14, ZNF592, ZSWIM5

Column: 41588_2024_1975_MOESM4_ESM.xlsx-ST10_MTAG-DCM_lociannot-Unnamed_33
Genes (5): CCDC136, FOXN3, ITIH4, MAST2, UBE2I

Column: 41588_2024_1975_MOESM4_ESM.xlsx-ST10_MTAG-DCM_lociannot-Unnamed_34
Genes (11): AKR1A1, CRIM1, DNAJC18, FBXO32, HSPA4, MAPT, MLF1, MMP11, SPON1, TMEM182, ZNF638

Column: 41588_2024_1975_MOESM4_ESM.xlsx-ST10_MTAG-DCM_lociannot-Unnamed_35; 41588_2024_1975_MOESM4_ESM.xlsx-ST11_MTAG-DCM_loci_merged_GWAS-Unnamed_2; 41588_2024_1975_MOESM4_ESM.xlsx-ST12_MTAG-DCM_novelty_loci_LVHF-Unnamed_2; 41588_2024_1975_MOESM4_ESM.xlsx-ST16_MTAG-DCM_loci_heterogeneit-Unnamed_2; 41588_2024_1975_MOESM4_ESM.xlsx-ST36_MTAG-DCM_pleiotropy_CVDKP-Unnamed_2; and 2 more
Genes (65): ACTBL2, ACTN2, ADAMTS7, ALPK3, BACH1, BAG3, BRWD1, CAND2, CDKN1A, CDKN2C, CRIM1, CSRP3, DERL3, DGKG, DNAJC18, DTL, DYSF, ERBB4, FBXO32, FERMT2, FHOD3, FLNC, FOXN3, GATA4, GEM, GSS, HLF, HSPA4, HSPB7, HSPB8, IGFBP3, LAMB1, LMF1, MAP3K7, MAPT, MAST2, MITF, MLF1, MLIP, MTSS1, NEDD4L, OBSCN, PDLIM5, PGR, PITX2, PLN, PRKCA, PROM1, PROX1, RNF207, RRAD, SKI, SPATS2L, SPON1, SSPN, SVIL, SYMPK, SYNPO2L, TANC1, TKT, TMEM182, TTN, UBE2D3, YIPF5, YWHAE

Column: 41588_2024_1975_MOESM4_ESM.xlsx-ST10_MTAG-DCM_lociannot-Unnamed_36; 41588_2024_1975_MOESM4_ESM.xlsx-ST40_MTAG-DCM_locus_comp_Zheng-Unnamed_4
Genes (5): FAAP20, MORF4L1, RAF1, TTC39A, VASP

Column: 41588_2024_1975_MOESM4_ESM.xlsx-ST13_GWAS-DCM_replication-Unnamed_2
Genes (36): ACTBL2, ACTN2, ADAMTS7, AKR1A1, BACH1, BAG3, CAMK2D, CAND2, CDKN1A, CRIM1, DMRTA2, ERBB4, FHOD3, FLNC, HSPB7, HSPB8, LMF1, MLF1, MLIP, MTSS1, NEDD4L, PITX2, PLN, PPP1R3C, PRKCA, SKI, SLC23A1, SMARCB1, SPATS2L, SRR, SYNPO2L, TANC1, TKT, TM2D1, TMEM182, TTN

Column: 41588_2024_1975_MOESM4_ESM.xlsx-ST14_MTAG-DCM_replication-Unnamed_2
Genes (64): ACTBL2, ACTN2, ADAMTS7, ALPK3, BACH1, BAG3, BRWD1, CAND2, CDKN1A, CDKN2C, CRIM1, CSRP3, DERL3, DGKG, DNAJC18, DTL, DYSF, ERBB4, FBXO32, FERMT2, FHOD3, FLNC, FOXN3, GATA4, GEM, GSS, HLF, HSPA4, HSPB7, HSPB8, IGFBP3, LAMB1, LMF1, MAP3K7, MAPT, MAST2, MITF, MLF1, MLIP, MTSS1, NEDD4L, OBSCN, PDLIM5, PGR, PITX2, PLN, PRKCA, PROM1, PROX1, RNF207, SKI, SPATS2L, SPON1, SSPN, SVIL, SYMPK, SYNPO2L, TANC1, TKT, TMEM182, TTN, UBE2D3, YIPF5, YWHAE

Column: 41588_2024_1975_MOESM4_ESM.xlsx-ST18_eQTLpQTL_MR-Unnamed_1
Genes (73): ACSS2, ADAMTS7, AKR1A1, ALPK3, ANTKMT, ATPAF1, BAG3, BHLHE41, C22orf15, CCDC136, CIAO3, CISD2, CLCNKA, CRIM1, DLAT, DNAJC18, E2F6, EFCAB14, FAM149B1, FBXO32, FKBP7, FOXN3, GGT7, GMPPB, GUK1, HAGHL, HSPA4, ITIH4, KYAT3, LAMB1, LETMD1, LMF1, LXN, MAPT, MAST2, METRN, MITF, MLF1, MMP11, MRPS16, MTSS1, MUTYH, NASP, NKAPD1, NMB, NUDT13, P4HA1, PDZRN3, PIK3R3, PRKCA, PRKRA, PROB1, PROCR, PROM1, PWWP3A, RFT1, RNF207, SMARCB1, SPATA24, SPON1, SSPN, STRN, TMEM182, TMEM69, TRIM17, TTN, UBE2D3, UBE2I, VPREB3, WDR73, ZBTB17, ZNF638, ZSCAN2

Column: 41588_2024_1975_MOESM4_ESM.xlsx-ST18_eQTLpQTL_MR-Unnamed_2
Genes (72): ACSS2, ADAMTS7, AKR1A1, ALPK3, ANTKMT, ATPAF1, BAG3, BHLHE41, C22orf15, CCDC136, CIAO3, CISD2, CLCNKA, CRIM1, DLAT, DNAJC18, E2F6, EFCAB14, FAM149B1, FBXO32, FKBP7, FOXN3, GGT7, GMPPB, GUK1, HAGHL, HSPA4, ITIH4, KYAT3, LAMB1, LETMD1, LMF1, LXN, MAPT, MAST2, METRN, MITF, MLF1, MMP11, MRPS16, MTSS1, MUTYH, NASP, NKAPD1, NMB, NUDT13, P4HA1, PDZRN3, PIK3R3, PRKCA, PRKRA, PROB1, PROCR, PROM1, RFT1, RNF207, SMARCB1, SPATA24, SPON1, SSPN, STRN, TMEM182, TMEM69, TRIM17, TTN, UBE2D3, UBE2I, VPREB3, WDR73, ZBTB17, ZNF638, ZSCAN2

Column: 41588_2024_1975_MOESM4_ESM.xlsx-ST19_PoPS_top_200-Unnamed_1; 41588_2024_1975_MOESM4_ESM.xlsx-ST19_PoPS_top_200-Unnamed_2
Genes (200): ABL1, ACTC1, ACTN1, ACTN2, ACTN4, ADCY5, AEBP1, AKAP13, AKAP9, AKT1, ANK1, ANKRD1, APOE, APOH, AQP1, ARPP21, ATP1A1, ATP1B1, BACH1, BAG3, BMP4, CACNA2D2, CAMK2D, CASQ2, CAV1, CAV3, CCN2, CD44, CD79B, CDKN2C, CHCHD10, CKM, CLU, COL13A1, COL23A1, COMP, CRABP2, CREBBP, CRIM1, CRK, CRYAB, CSRP3, CTBP1, CTNNB1, CYTL1, DES, DLG4, DLL1, DNAJA4, DNM2, EDN1, EFEMP1, EGF, ENAH, ENG, ENO3, EPHA2, EPHB1, ERBB4, ESR1, ESRRG, FABP4, FERMT2, FGF1, FGFR2, FHOD3, FILIP1, FLNC, FRMD4B, GFPT2, GHR, GJA1, GRB10, GRB2, GYS1, H3-4, HDAC1, HSD17B14, HSPA1A, HSPA1B, HSPA4, HSPA6, HSPA8, HSPB7, HSPB8, HSPG2, IDUA, IL11RA, ITCH, JUN, KAT2B, KCNH2, KISS1R, KIT, KLF6, LAMA2, LAMB1, LAPTM5, LDB3, LMCD1, LMF1, LMO7, LPIN1, LPL, LTBP3, MAP1B, MAP3K7CL, MAPK1, MAPK3, MEIS2, MITF, MLF1, MLIP, MMP11, MSX1, MSX2, MYBPC3, MYH6, MYL4, MYPN, NEDD4L, NEXN, NFATC3, NKX2-5, NPC1, NR3C1, NRG1, NRP1, NUPR1, OBSCN, PDE4D, PDLIM5, PGAM2, PGR, PITX2, PLCG1, PLEC, PLN, PPARG, PPARGC1A, PPP1R3C, PRKCA, PRKCB, PRKCE, PROM1, PROX1, PTAFR, PTGDS, PTK2, PTP4A3, PTPN11, PXN, RAF1, RBM20, RORA, RRAD, RXRA, RYR2, SCN5A, SDC4, SGCD, SH3BGR, SKI, SLC9A1, SMAD1, SMAD3, SMARCA2, SMARCA4, SMARCB1, SMARCC1, SMARCC2, SMARCD1, SMARCD3, SMTN, SOD1, SOX11, SOX6, SOX8, SRR, SVIL, SYNE2, TBX5, TCAP, TFAP2B, THBD, THBS1, TKT, TMEM163, TNNC1, TP53, TPM1, TTN, UBC, UBE2I, UBE3A, VEGFA, WNT7A, XIRP1, XIRP2, ZYX

Column: 41588_2024_1975_MOESM4_ESM.xlsx-ST19_PoPS_top_200-Unnamed_6
Genes (199): ACTN1, ACTN2, ADCY5, ADM, AK1, AKAP13, AKT1, ALPK3, ANK3, APOE, ATXN1, BACH1, BAG3, BHLHE41, BMPR1A, BMPR2, BRAF, CA9, CACNA1C, CACNA2D2, CACNB2, CALM1, CALML3, CAMK2D, CASQ2, CASZ1, CAV1, CBLB, CCDC141, CDKN2C, CHCHD10, CITED2, CLU, CNRIP1, COL4A1, COL4A2, CREB5, CREBBP, CRIM1, CRKL, CRYAB, CSRP3, CTNNB1, DERL3, DLG4, DLL4, DNAJB1, ECE1, EFNA1, ENAH, ENG, EPHA2, EPHB1, EPHB2, ERBB2, ERBB4, ESR1, ESRRG, FBLIM1, FBXO32, FERMT2, FHL2, FHOD3, FILIP1, FLNC, FRY, GATA4, GEM, GHR, H3-4, HLF, HSPA1B, HSPA4, HSPB1, HSPB7, HSPB8, HSPG2, IGF1R, ILK, KAT2B, KCNH2, KLF6, LAMA4, LAMB1, LDB3, LMF1, LTBP1, LYN, MAP1B, MAP3K7, MAP3K7CL, MAST2, MEF2A, MEF2C, MEF2D, MEIS1, MITF, MLF1, MLIP, MMP11, MSRB3, MYBPC3, MYH6, MYL4, MYOCD, MYPN, NEB, NEDD4, NEDD4L, NEXN, NKX2-5, NPR3, NR3C1, NRG1, OBSCN, OSBPL6, PALLD, PBX1, PDE3A, PDE4B, PDE4D, PDE4DIP, PDLIM5, PDZRN3, PGR, PHLDB2, PKD2, PLEC, PLN, PPARG, PPARGC1A, PPFIA1, PPP1R12B, PRKCA, PRKCD, PRKCE, PRKCG, PROM1, PROX1, PTGER3, PTK2, PTK2B, QKI, RAF1, RARRES1, RASGRP2, RBM20, RBM24, RCAN2, RELA, RRAD, RYR2, SCN5A, SGCD, SKI, SLC9A1, SMAD1, SMAD7, SMARCA4, SMARCB1, SMARCC1, SMARCD3, SMTN, SORBS1, SORBS2, SOX11, SOX8, SOX9, SPEG, SRARP, SRC, SRL, SSPN, STUB1, SVIL, TANC1, TBX20, TBX5, TCAP, TCF7L2, TGFBR3, TMOD1, TP53, TPM1, TRAF2, TRDN, TRIM55, TRIM63, TSHZ2, TTN, UBC, UBE2D3, UBE2I, VASP, VCL, VEGFA, WDR5, XIRP1, XIRP2

Column: 41588_2024_1975_MOESM4_ESM.xlsx-ST19_PoPS_top_200-Unnamed_7
Genes (200): ACTN1, ACTN2, ADCY5, ADM, AK1, AKAP13, AKT1, ALPK3, ANK3, APOE, ATXN1, BACH1, BAG3, BHLHE41, BMPR1A, BMPR2, BRAF, CA9, CACNA1C, CACNA2D2, CACNB2, CALM1, CALML3, CAMK2D, CASQ2, CASZ1, CAV1, CBLB, CCDC141, CDKN2C, CHCHD10, CITED2, CLU, CNRIP1, COL4A1, COL4A2, CREB5, CREBBP, CRIM1, CRKL, CRYAB, CSRP3, CTNNB1, DERL3, DLG4, DLL4, DNAJB1, ECE1, EFNA1, ENAH, ENG, EPHA2, EPHB1, EPHB2, ERBB2, ERBB4, ESR1, ESRRG, FBLIM1, FBXO32, FERMT2, FHL2, FHOD3, FILIP1, FLNC, FRY, GATA4, GEM, GHR, H3-4, H3C1, HLF, HSPA1B, HSPA4, HSPB1, HSPB7, HSPB8, HSPG2, IGF1R, ILK, KAT2B, KCNH2, KLF6, LAMA4, LAMB1, LDB3, LMF1, LTBP1, LYN, MAP1B, MAP3K7, MAP3K7CL, MAST2, MEF2A, MEF2C, MEF2D, MEIS1, MITF, MLF1, MLIP, MMP11, MSRB3, MYBPC3, MYH6, MYL4, MYOCD, MYPN, NEB, NEDD4, NEDD4L, NEXN, NKX2-5, NPR3, NR3C1, NRG1, OBSCN, OSBPL6, PALLD, PBX1, PDE3A, PDE4B, PDE4D, PDE4DIP, PDLIM5, PDZRN3, PGR, PHLDB2, PKD2, PLEC, PLN, PPARG, PPARGC1A, PPFIA1, PPP1R12B, PRKCA, PRKCD, PRKCE, PRKCG, PROM1, PROX1, PTGER3, PTK2, PTK2B, QKI, RAF1, RARRES1, RASGRP2, RBM20, RBM24, RCAN2, RELA, RRAD, RYR2, SCN5A, SGCD, SKI, SLC9A1, SMAD1, SMAD7, SMARCA4, SMARCB1, SMARCC1, SMARCD3, SMTN, SORBS1, SORBS2, SOX11, SOX8, SOX9, SPEG, SRARP, SRC, SRL, SSPN, STUB1, SVIL, TANC1, TBX20, TBX5, TCAP, TCF7L2, TGFBR3, TMOD1, TP53, TPM1, TRAF2, TRDN, TRIM55, TRIM63, TSHZ2, TTN, UBC, UBE2D3, UBE2I, VASP, VCL, VEGFA, WDR5, XIRP1, XIRP2

Column: 41588_2024_1975_MOESM4_ESM.xlsx-ST20_GWAS-DCM_gene_prioritizati-Supplementary_Table_20_Gene_prioritization_scoring_for_genes_from_GWAS-DCM
Genes (174): ACTBL2, ACTN2, ADAMTS7, AGBL4, AKR1A1, ALPK2, ANTKMT, APOH, ARSJ, ASF1A, ATP8B1, BACH1, BAG3, BAZ2B, BBX, CAMK2D, CAND2, CCDC136, CCDC141, CCDC54, CCDC60, CCT8, CD302, CDKN1A, CEP112, CEP85L, CHCHD10, CHCHD4, CHRNB4, CIAO3, CLCNKA, CLCNKB, CPNE5, CRABP1, CRIM1, CTSH, DERL3, DMRTA2, DPH1, EIF2AK2, ELAVL4, ENPEP, EPHA2, ERBB4, ETV7, FAAP20, FAM184A, FEZ2, FGFBP3, FHOD3, FKBP7, FLNC, GAPT, GCLC, GFM1, HAGHL, HEATR1, HECTD2, HIC1, HILPDA, HSPB7, HSPB8, IL18R1, IL33R, INPP5F, IRF5, ITIH4, KCTD18, KIAA1328, KLHL31, LGALS8, LMF1, LRRC1, LSM3, LTN1, LXN, MAIP1, MALT1, MAP3K1, MAP3K7CL, MAST2, MCMBP, METRN, MICAL3, MLF1, MLIP, MMP11, MORF4L1, MORN1, MRPS16, MTSS1, MUTYH, MYOZ1, NDST2, NDUFB9, NEDD4L, NFIA, OPN1SW, PATJ, PEX10, PEX26, PIGQ, PITX2, PLAU, PLEKHA3, PLK2, PLN, POFUT4, PPP1R3C, PRDX1, PRKCA, PRKCD, PRKCZ, PRKRA, PROB1, QPCT, RAB44, RAF1, RARRES1, RER1, RGS10, RPL32, RSRC1, RYR2, SEC23IP, SERPINF2, SFMBT1, SGSM2, SIL1, SKI, SLC23A1, SLC67A2, SLC6A6, SLC9A2, SMARCB1, SMG6, SOX8, SPATA24, SPATS2L, SPEN, SQLE, SRR, SRRM4, SSTR5, STIMATE-MUSTN1, STING1, STK38, STRN, STUB1, SYNPO2L, TANC1, TESK2, TIAL1, TINAG, TKT, TM2D1, TMEM182, TNKS2, TPGS2, TSEN2, TTN, TUBA8, TYW2, TYW5, UBE2D2, UBE2I, USP16, USP18, VIT, VPREB3, WDSUB1, WNT7A, XPC, ZNF572

Column: 41588_2024_1975_MOESM4_ESM.xlsx-ST21_MTAG-DCM_gene_prioritizati-Supplementary_Table_21_Gene_prioritization_scoring_for_genes_from_MTAG-DCM
Genes (314): ACOT7, ACSS2, ACTBL2, ACTN2, ADAMTS7, AFF4, AHSG, AKR1A1, ALPK2, ALPK3, APOH, ARHGAP42, ARL17A, ATP6V0D1, BACH1, BACH2, BAG3, BAP1, BAZ2B, BHLHE41, BICDL1, BLK, BRWD1, C18orf21, CACNA1D, CAND2, CCDC136, CCDC141, CCDC174, CCDC60, CCT8, CD302, CD38, CDH17, CDKN1A, CDKN2C, CEBPZ, CENPF, CEP112, CEP85L, CHCHD10, CHCHD4, CHRNB4, CISD2, CLCNKA, CLCNKB, COLQ, COPB1, COX11, CPNE5, CRIM1, CRK, CSRP3, CTSB, CTSH, DAPL1, DEFB136, DERL3, DGKG, DLD, DMPK, DNAJB11, DNAJC18, DTL, DYSF, E2F8, EFCAB11, EIF2AK2, ENPEP, EPHA2, EPS15, ERBB4, ERO1A, ETV7, FAAP20, FAF1, FAM131C, FAM167A, FAM194C, FAM91A1, FAR1, FBLIM1, FBXO32, FDFT1, FERMT2, FEZ2, FGFBP2, FHOD3, FKBP7, FLNC, FOSB, FOXN3, FRMD4B, FSBP, FTCDNL1, GAPT, GATA4, GCN1, GEM, GET1, GFM1, GJA10, GNB1, GNPNAT1, GRIP2, GRK5, GSS, H3-4, HEATR1, HILPDA, HLF, HMGN1, HMHB1, HPGDS, HSD11B2, HSPA4, HSPB7, HSPB8, IBA57, ICMT, IGFBP1, IGFBP3, IKZF2, IL18R1, IL33R, INPP5F, INPP5K, INTS7, IRF5, ITIH4, KANSL1, KCNAB2, KCTD16, KCTD18, KIAA1328, KLHL31, KNG1, LAMB1, LAMB4, LGALS8, LMF1, LPGAT1, LRRC1, LRRC36, LSM3, LTN1, LXN, LYZL1, MALT1, MANBA, MAP1LC3A, MAP3K1, MAP3K7, MAP3K7CL, MAPT, MAST2, MCEE, MCMBP, MDFIC2, MDN1, MITF, MKRN2, MLF1, MLIP, MMD, MMP11, MOCOS, MORF4L1, MORN1, MRGPRX2, MTSS1, MUTYH, MYO1C, MYOZ1, NASP, NAV2, NCOA6, NDST2, NDUFB9, NEDD4L, NENF, NMB, NRCAM, NSMCE2, NTAQ1, OBSCN, OSBPL6, PAIP2B, PDLIM5, PGR, PIM1, PITX2, PJVK, PLEKHA3, PLEKHG4, PLEKHM1, PLK2, PLN, PPARG, PPP3CB, PRDX1, PRKAB1, PRKCA, PRKCD, PRKCZ, PRKD3, PRKRA, PROB1, PROCR, PROM1, PROX1, PSMG1, PTPN14, PTPN21, PXN, RAB44, RAF1, RARRES1, RASSF8, RBM12B, RBM45, RER1, RFT1, RGS10, RNF187, RNF207, RPL22, RPLP0, RPRD1A, RRAD, RRAS2, RSPH6A, RWDD2B, RYR2, SACK1A, SEC23IP, SEMA3G, SESTD1, SFMBT1, SH3BGR, SH3BP5, SHOX2, SHROOM1, SIL1, SIX5, SKI, SLC22A5, SLC23A1, SLC26A3, SLC35F1, SLC39A6, SLC67A2, SLC6A6, SLC9A2, SLC9A5, SLC9B1, SMARCAD1, SMARCB1, SMYD2, SOX8, SPAG16, SPATA24, SPATS2L, SPON1, SQLE, SRRM4, SSPN, SSTR5, STAB1, STIMATE, STING1, STRN, STXBP4, STYX, SVIL, SYMPK, SYNPO2L, TANC1, TAPT1, TBCCD1, TINAG, TKT, TMEM182, TMEM43, TNNC1, TNS3, TPGS2, TRIM11, TRPC4AP, TSEN2, TTC39A, TTN, TWF2, TXNDC12, TYW5, UBE2D3, UBE2I, UQCRQ, VASP, VCL, VIRMA, VIT, VPREB3, WDSUB1, WNT7A, XPC, YIPF5, YWHAE, ZC3H14, ZDHHC1, ZNF572, ZNF592, ZNF638, ZSWIM5

Column: 41588_2024_1975_MOESM4_ESM.xlsx-ST24_snscRNAseq_LV_gene_express-Supplementary_Table_24_Cell_type_expression_patterns_from_three_sn_scRNAseq_datasets_for_genes_near_GWAS_MTAG_loci
Genes (363): ACOT7, ACSS2, ACTBL2, ACTN2, ADAMTS7, AFF4, AGBL4, AHSG, AKR1A1, ALPK2, ALPK3, ANTKMT, APOH, ARHGAP42, ARL17A, ARSJ, ASF1A, ATP6V0D1, ATP8B1, BACH1, BACH2, BAG3, BAP1, BAZ2B, BBX, BHLHE41, BICDL1, BLK, BRWD1, C18orf21, CACNA1D, CAMK2D, CAND2, CCDC136, CCDC141, CCDC174, CCDC54, CCDC60, CCT8, CD302, CD38, CDH17, CDKN1A, CDKN2C, CEBPZ, CENPF, CEP112, CEP85L, CHCHD10, CHCHD4, CHRNB4, CIAO3, CISD2, CLCNKA, CLCNKB, COLQ, COPB1, COX11, CPNE5, CRABP1, CRIM1, CRK, CSRP3, CTSB, CTSH, DAPL1, DEFB136, DERL3, DGKG, DLD, DMPK, DMRTA2, DNAJB11, DNAJC18, DPH1, DTL, DYSF, E2F8, EFCAB11, EIF2AK2, ELAVL4, ENPEP, EPHA2, EPS15, ERBB4, ERO1A, ETV7, FAAP20, FAF1, FAM131C, FAM167A, FAM184A, FAM194C, FAM91A1, FAR1, FBLIM1, FBXO32, FDFT1, FERMT2, FEZ2, FGFBP2, FGFBP3, FHOD3, FKBP7, FLNC, FOSB, FOXN3, FRMD4B, FSBP, FTCDNL1, GAPT, GATA4, GCLC, GCN1, GEM, GET1, GFM1, GJA10, GNB1, GNPNAT1, GRIP2, GRK5, GSS, H3-4, HAGHL, HEATR1, HECTD2, HIC1, HILPDA, HLF, HMGN1, HMHB1, HPGDS, HSD11B2, HSPA4, HSPB7, HSPB8, IBA57, ICMT, IGFBP1, IGFBP3, IKZF2, IL18R1, IL33R, INPP5F, INPP5K, INTS7, IRF5, ITIH4, KANSL1, KCNAB2, KCTD16, KCTD18, KIAA1328, KLHL31, KNG1, LAMB1, LAMB4, LGALS8, LMF1, LPGAT1, LRRC1, LRRC36, LTN1, LXN, LYZL1, MAIP1, MALT1, MANBA, MAP1LC3A, MAP3K1, MAP3K7, MAP3K7CL, MAPT, MAST2, MCEE, MCMBP, MDFIC2, MDN1, METRN, MICAL3, MITF, MKRN2, MLIP, MMD, MMP11, MOCOS, MORF4L1, MORN1, MRGPRX2, MRPS16, MTSS1, MUTYH, MYO1C, MYOZ1, NASP, NAV2, NCOA6, NDST2, NDUFB9, NEDD4L, NENF, NFIA, NMB, NRCAM, NSMCE2, NTAQ1, OBSCN, OPN1SW, OSBPL6, PAIP2B, PATJ, PDLIM5, PEX10, PEX26, PGR, PIGQ, PIM1, PITX2, PJVK, PLAU, PLEKHA3, PLEKHG4, PLEKHM1, PLK2, PLN, POFUT4, PPARG, PPP1R3C, PPP3CB, PRDX1, PRKAB1, PRKCA, PRKCD, PRKCZ, PRKD3, PRKRA, PROB1, PROCR, PROM1, PROX1, PSMG1, PTPN14, PTPN21, PXN, QPCT, RAB44, RAF1, RARRES1, RASSF8, RBM12B, RBM45, RER1, RFT1, RGS10, RNF187, RNF207, RPL22, RPL32, RPLP0, RPRD1A, RRAD, RRAS2, RSPH6A, RSRC1, RWDD2B, RYR2, SACK1A, SEC23IP, SEMA3G, SERPINF2, SESTD1, SFMBT1, SGSM2, SH3BGR, SH3BP5, SHOX2, SHROOM1, SIL1, SIX5, SKI, SLC22A5, SLC23A1, SLC26A3, SLC35F1, SLC39A6, SLC67A2, SLC6A6, SLC9A2, SLC9A5, SLC9B1, SMARCAD1, SMARCB1, SMG6, SMYD2, SOX8, SPAG16, SPATA24, SPATS2L, SPEN, SPON1, SQLE, SRR, SRRM4, SSPN, SSTR5, STAB1, STIMATE, STING1, STK38, STRN, STUB1, STXBP4, STYX, SVIL, SYMPK, SYNPO2L, TANC1, TAPT1, TBCCD1, TESK2, TIAL1, TINAG, TKT, TM2D1, TMEM182, TMEM43, TNKS2, TNNC1, TNS3, TPGS2, TRIM11, TRPC4AP, TSEN2, TTC39A, TTN, TUBA8, TWF2, TXNDC12, TYW2, TYW5, UBE2D2, UBE2D3, UBE2I, UQCRQ, USP16, USP18, VASP, VCL, VIRMA, VIT, VPREB3, WDSUB1, WNT7A, XPC, YIPF5, YWHAE, ZC3H14, ZDHHC1, ZNF572, ZNF592, ZNF638, ZSWIM5

Column: 41588_2024_1975_MOESM4_ESM.xlsx-ST39_GWAS-DCM_locus_comp_Zheng-Unnamed_1
Genes (26): ACTN2, ADAMTS7, BAG3, CAMK2D, CAND2, CCDC136, CEP85L, CRIM1, ERBB4, FHOD3, HSPB7, MAP3K7CL, METRN, MLIP, NEDD4L, NFIA, PPP1R3C, PRKCA, SLC23A1, SMARCB1, SMG6, SPATS2L, TANC1, TESK2, TKT, TMEM182

Column: 41588_2024_1975_MOESM4_ESM.xlsx-ST39_GWAS-DCM_locus_comp_Zheng-Unnamed_13
Genes (21): ACTN2, BACH1, BAG3, CAMK2D, CAND2, CDKN1A, FHOD3, HSPB7, HSPB8, LMF1, MAST2, MTSS1, NEDD4L, NFIA, PITX2, PRKCA, SPATS2L, STRN, SYNPO2L, TMEM182, TTN

Column: 41588_2024_1975_MOESM4_ESM.xlsx-ST39_GWAS-DCM_locus_comp_Zheng-Unnamed_15
Genes (11): APOH, CCDC141, CLCNKA, CRIM1, HEATR1, INPP5F, PATJ, RAB44, SLC67A2, TPGS2, UBE2I

Column: 41588_2024_1975_MOESM4_ESM.xlsx-ST40_MTAG-DCM_locus_comp_Zheng-Unnamed_1
Genes (52): ACTN2, ADAMTS7, AKR1A1, BAG3, BRWD1, CCDC136, CDKN1A, CRIM1, DGKG, DNAJC18, ERBB4, FBXO32, FERMT2, FHOD3, FOXN3, GEM, HLF, HSPA4, HSPB7, LAMB1, LMF1, MAP3K7, MAP3K7CL, MAPT, MITF, MLF1, MLIP, NEDD4L, OBSCN, PDLIM5, PGR, PRKCA, PROM1, PROX1, RAF1, RPL22, SLC35F1, SMARCB1, SPATS2L, SPON1, SSPN, STAB1, SYMPK, TANC1, TMEM182, TRPC4AP, TTC39A, UBE2D3, YWHAE, ZDHHC1, ZNF592, ZNF638

Column: 41588_2024_1975_MOESM4_ESM.xlsx-ST40_MTAG-DCM_locus_comp_Zheng-Unnamed_13
Genes (37): ACTN2, ALPK3, BACH1, BAG3, BAMBI, CAND2, CDKN1A, ERG, FBXO32, FERMT2, FHOD3, FOXN3, HLF, HSPA4, HSPB7, HSPB8, LMF1, MAP3K7, MAPT, MAST2, MITF, MTSS1, NEDD4L, OBSCN, PDLIM5, PITX2, PRKCA, PROM1, PROX1, RNF207, SPATS2L, SSPN, STRN, SYNPO2L, TMEM182, TRPC4AP, TTN

Column: 41588_2024_1975_MOESM4_ESM.xlsx-ST40_MTAG-DCM_locus_comp_Zheng-Unnamed_15
Genes (22): APOH, ARF1, BHLHE41, CCDC141, CLCNKA, CRIM1, DERL3, EFCAB11, HEATR1, INPP5F, KLHL21, LEAP2, PLEKHM1, RAB44, SLC67A2, SMYD2, STYX, TAPT1, TMEM100, TPGS2, UBE2I, WDR73
